Paper: PMC3978727
Source: Rummagene, which extracts columns of genes from supplementary tables. Genes are given as human symbols even where the study used another organism, and not in the table's order.

Column: ar4273.nxml--Gene_name
Caption: and expressed as fold change compared to controls. Primer sequences are listed in Table **1**  Primer sequences for quantitative polymerase chain reactionACANCOL2A1SOX9MMP3MMP9MMP13GAPDHB2M
Genes (8): SOX9, MMP9, COL2A1, MMP13, GAPDH, ACAN, MMP3, B2M
